Gene lists read by software from the paper's tables and supplementary files (Rummagene). Names were converted to human gene symbols, whatever the organism studied; row order is not kept.

Genes (17): ALKBH1, ALYREF, DNMT1, DNMT3A, DNMT3B, NOP2, NSUN2, NSUN3, NSUN4, NSUN5, NSUN6, NSUN7, TET1, TET2, TET3, TRDMT1, YBX1
Column: Table_2.docx-0-id
Caption: to evaluate the predictive values of m5C regulators for BCR in TCGA-PRAD cohort ( **Supplementary Table S2**)  Click here for additional data file

Genes (241): ABI3, ACVRL1, AEBP1, AMPD2, ANKRD13B, APBA3, APOE, ARAP3, ARHGAP17, ARHGEF2, ARHGEF40, ARIH2, ARPC1B, ARRB2, AXL, BGN, BMP1, C1QC, C3AR1, CA2, CABIN1, CABLES2, CAPN15, CCNG1, CCR1, CD300A, CD93, CDC37, CDH5, CDK16, CEP131, CEP170B, CLCN7, CLEC14A, CLIP2, CLSTN3, CMKLR1, CMTM3, COL16A1, COL18A1, COMMD10, COMP, COXFA4L2, CPNE1, CRTC2, CSF1, CSF1R, CSNK1G2, CTSS, CTSZ, DAZAP1, DCAF15, DDA1, DENND4B, DGAT2, DGKZ, DOCK6, DRG2, DUS3L, EEIG1, ENG, EPHB4, ESAM, FBXL19, FBXO6, FCER1G, FCGR2A, FGD1, FJX1, FLII, FLT4, FMNL1, FMNL3, FPR3, FSCN1, G6PD, GAL3ST4, GIMAP8, GJA4, GMIP, GRAMD1A, GRIPAP1, GTF2B, GTPBP2, HAVCR2, HDAC7, HEY1, HLA-DPA1, HMOX1, HSF4, IFITM3, IFNAR2, ITGB2, KBTBD6, KCNAB2, KIAA0930, KIF3C, KMT2B, LAIR1, LILRB4, LOXL2, LRRC25, LRRC32, LRWD1, LY86, LZTS1, MAFB, MAPKAPK2, MDH1, MFNG, MGAT4B, MGRN1, MRGBP, MRPL39, MS4A4A, MS4A6A, MS4A7, MTA1, MTG2, MTHFD1L, MUS81, MVP, MXRA8, MYO15B, MYO9B, NAA40, NCF2, NCKAP5L, NLGN2, NOL4L, NOS3, NOTCH3, NPRL3, NPTX2, NRROS, NSMF, NUMBL, OSBPL10, PACS2, PDGFB, PEAR1, PECAM1, PFKL, PFKP, PGS1, PHLDB1, PHTF1, PIK3R3, PKN3, PLAAT3, PLCB3, PLCG1, PLEKHG1, PLEKHM2, PLVAP, PLXDC1, PLXNB3, PLXND1, PNPLA6, PODXL, PPP1R9B, PPP2R5B, PRICKLE3, PRR14, PRR7, RAB11FIP3, RALGDS, RARA, RASSF2, RFX1, RGS19, RGS5, RHBDF2, RIPOR1, RNASE1, RNASE6, SAMHD1, SAP30, SELP, SEMA4C, SH2B3, SH2D3C, SH3BP2, SHANK3, SIN3B, SIPA1, SIRPA, SLC12A7, SLC15A3, SLC16A3, SLC39A13, SLC43A3, SLC5A6, SLC6A8, SLC7A7, SLCO2A1, SLCO2B1, SPI1, SPINDOC, SRGAP2, SRRT, SSBP4, ST3GAL2, STAB1, STK10, STK11IP, TAOK2, TENT4A, TFE3, TGFB1, TGFBI, TGM2, TIAM1, TIE1, TM4SF18, TMC6, TMEM132A, TMEM184B, TMEM250, TNFRSF1B, TNIP1, TPP1, TREM2, TRPV2, TSPAN17, TTYH3, TXNL1, TYK2, TYROBP, UBE2G2, UNC93B1, USF2, VASH1, VAV2, VIM, VSIG4, WDR90, WRAP73, ZDHHC8, ZSWIM4, ZYX
Column: Table_6.xlsx-Sheet1-Supplemental_table_6_Multivariate_COX_analysis_on_the_candidate_genes_for_constructing_m5C_modification_signature
Caption: independent prognostic value as the candidate genes for constructing the m5C modification signature ( **Supplemental Table S6**)  Click here for additional data file

Genes (1203): ABCA2, ABCB1, ABCB6, ABCF2, ABHD4, ABI3, ACAD9, ACBD6, ACIN1, ACOT7, ACP3, ACTN4, ACVRL1, ADAM17, ADAMTS2, ADAMTSL2, ADAP2, ADCY3, ADGRL4, ADRM1, AEBP1, AEN, AGK, AGRN, AIFM1, AKAP8, ALDOA, AMPD2, ANGPT2, ANKRD13B, ANLN, ANTXR1, AP1S2, AP4M1, APBA3, APBB1IP, APH1A, APLNR, APOE, APTX, AQP1, ARAP1, ARAP3, ARHGAP17, ARHGAP29, ARHGAP31, ARHGAP39, ARHGDIB, ARHGEF11, ARHGEF2, ARHGEF40, ARHGEF6, ARIH2, ARL6IP1, ARL6IP6, ARL8A, ARPC1B, ARPC2, ARPC5, ARPC5L, ARRB2, ASAP1, ASAP2, ASF1B, ASNS, ASPH, ASPN, ATG2A, ATP13A1, ATXN2L, ATXN7L3, AURKA, AURKB, AXIN1, AXL, AZGP1, B4GALNT4, B4GALT4, BAK1, BCAS1, BCR, BEND3, BGN, BIRC5, BMP1, BNIP2, BOD1, BRD3OS, BRD4, BRD8, BRD9, BRPF1, BUB1, BUB1B, C1QB, C1QC, C1orf115, C1orf174, C1orf198, C1orf216, C1orf52, C2orf15, C3AR1, C8orf33, CA2, CABIN1, CABLES1, CABLES2, CACNG4, CAD, CALCRL, CALHM2, CAPN13, CAPN15, CARD19, CARM1, CARMIL1, CARS1, CASKIN2, CASP3, CASP8, CBLB, CBX1, CBX3, CC2D1B, CCDC92, CCNA2, CCNB1, CCNG1, CCP110, CCR1, CD163, CD276, CD300A, CD34, CD38, CD4, CD53, CD86, CD93, CDA, CDC20, CDC25B, CDC26, CDC37, CDC42EP5, CDC42SE1, CDC45, CDC7, CDCA4, CDCA5, CDCA8, CDH11, CDH13, CDH5, CDK11B, CDK16, CDK18, CDK5RAP1, CDKN2B, CDKN3, CDR2, CDR2L, CEBPG, CELSR3, CENPA, CENPF, CENPU, CENPW, CEP131, CEP170, CEP170B, CERCAM, CFI, CHCHD3, CHRM1, CHRNA2, CHST11, CHTOP, CIZ1, CKS2, CLCN2, CLCN7, CLEC14A, CLEC16A, CLIC2, CLIP2, CLSTN3, CMKLR1, CMTM3, CMTM7, CMTR1, CNIH4, CNKSR3, CNOT3, CNOT9, CNPY4, COL10A1, COL15A1, COL16A1, COL18A1, COL1A1, COL1A2, COL3A1, COL4A1, COL4A2, COL5A1, COL5A2, COL8A1, COL8A2, COLGALT1, COMMD10, COMP, COPS5, COPS7B, COXFA4L2, CPNE1, CPOX, CPVL, CPXM2, CRTC2, CRY1, CSDC2, CSF1, CSF1R, CSNK1G2, CSRNP2, CTHRC1, CTNNAL1, CTNND2, CTPS1, CTSC, CTSK, CTSL, CTSS, CTSZ, CUL7, CXCL16, CXorf38, CYCS, CYRIB, CYTH3, CYYR1, DALRD3, DAZAP1, DBN1, DCAF15, DCAF4, DCLRE1B, DCXR, DDA1, DDX23, DDX27, DDX39A, DDX41, DEDD, DENND4B, DENND5A, DERL1, DFFB, DGAT2, DGKZ, DHX16, DHX30, DHX35, DHX37, DIAPH1, DIO2, DIPK2B, DLG3, DLG4, DLGAP4, DLGAP5, DLL4, DMWD, DNAJA3, DNAJB6, DNAJC2, DNAJC9, DNASE1L1, DNM2, DNMT1, DNMT3A, DNPEP, DNTTIP1, DOCK11, DOCK6, DONSON, DOT1L, DPH2, DPM1, DPP9, DPYSL2, DRG2, DUS3L, DUSP12, DUSP7, DUT, DVL1, DVL3, DYNLL1, DYRK2, E2F1, E2F3, E2F4, EARS2, ECM2, EEIG1, EHD4, EIF3D, EIF4G3, ELK1, ELK3, ELL, ELMO1, ELN, ELOC, ELOVL1, ELOVL6, ELP1, EMD, ENG, ENO1, ENPP1, ENSA, ENTR1, ENTREP3, ENY2, EOLA2, EPB41L2, EPHB4, EPS15L1, ESAM, ETS1, EVI2A, EWSR1, EXOSC10, EXOSC3, EXT1, EZH2, FAM171B, FAM174B, FAM193A, FAM76B, FAM91A1, FANCG, FAP, FARP2, FASTKD4, FBH1, FBRS, FBRSL1, FBXL19, FBXO5, FBXO6, FBXO9, FCER1G, FCGR2A, FCGR3A, FCHSD2, FGD1, FGD5, FGL2, FJX1, FKBP10, FKBP15, FLAD1, FLII, FLOT1, FLT4, FMNL1, FMNL3, FOLR2, FOXK2, FOXM1, FOXS1, FPGS, FPR3, FRMD8, FRY, FSCN1, FTH1, FTSJ1, FUCA2, FUS, FXYD3, FXYD5, FYN, G6PD, GAB2, GAL3ST4, GAPDH, GARS1, GAS7, GATAD2A, GCNT2, GDI1, GDPD5, GEMIN8, GET3, GGT5, GIMAP2, GIMAP4, GIMAP6, GIMAP7, GIMAP8, GINS1, GIT1, GJA4, GLB1L3, GLIS2, GLS, GMIP, GMPR, GNPDA1, GOLGA1, GPI, GPKOW, GPNMB, GPR137B, GPR153, GPR34, GPSM1, GRAMD1A, GRB10, GREB1, GRINA, GRIPAP1, GRK5, GRK6, GRPEL2, GTF2B, GTF2IRD1, GTPBP2, GTPBP3, GTSE1, H2AZ1, HARS2, HAUS5, HAVCR2, HDAC3, HDAC7, HEY1, HEYL, HGH1, HHEX, HIKESHI, HJURP, HLA-DPA1, HMGB2, HMGB3, HMMR, HMOX1, HNRNPA2B1, HNRNPAB, HNRNPD, HNRNPM, HOPX, HPRT1, HRH1, HSF1, HSF4, HSPG2, HTRA1, HTRA2, HYAL2, IFI16, IFITM3, IFNAR2, IFT172, IFT52, IFT81, IGBP1, IGFBP3, IGFBP7, IL13RA1, IL18BP, ILF3, INCENP, INHBA, INPP4A, INPPL1, INTS8, IPO13, IQANK1, IQCB1, IQCE, IQGAP3, IRAK1, IRF2BP2, ITGA11, ITGA4, ITGB1BP1, ITGB2, ITGB5, ITGBL1, JPT1, KANSL3, KARS1, KAT8, KBTBD2, KBTBD6, KCNAB2, KCTD15, KCTD5, KDM5C, KIAA0930, KIF20A, KIF23, KIF2C, KIF3C, KIF4A, KIF7, KIFC1, KLC2, KLF13, KMT2B, KNOP1, KPNA2, KRI1, KRIT1, KXD1, LAIR1, LAMA4, LAMC1, LAPTM4B, LAPTM5, LCP2, LDB2, LDHA, LETM1, LHFPL2, LHFPL6, LIG1, LILRB4, LIMK1, LLGL1, LMNB1, LMNB2, LOXL1, LOXL2, LPCAT1, LPGAT1, LPIN1, LRFN1, LRFN4, LRRC25, LRRC32, LRWD1, LSG1, LSM14B, LTBP2, LTBP3, LURAP1L, LY86, LY96, LYN, LZTS1, MACROH2A1, MAD2L1, MAEA, MAFB, MAFG, MAGOH, MAML1, MAN2A2, MAP2K7, MAP4K2, MAP4K4, MAPK7, MAPK9, MAPKAPK2, MAPRE3, MARCKS, MARK1, MARK3, MARK4, MASTL, MATN3, MAU2, MBOAT7, MCCC1, MCM3, MCM6, MCM7, MCUB, MDC1, MDH1, MED15, MED27, MED30, MELK, MEN1, METTL1, MEX3A, MEX3B, MEX3D, MFAP2, MFAP4, MFGE8, MFNG, MGAT4B, MGP, MGRN1, MID1IP1, MIF4GD, MIS18A, MKI67, MLLT1, MMD, MMP14, MMP2, MMRN2, MOCS1, MORC2, MPRIP, MRC2, MREG, MRGBP, MRI1, MRPL39, MRPS25, MRRF, MRTFA, MS4A4A, MS4A6A, MS4A7, MSANTD3, MSC, MSL1, MSL3, MSN, MSR1, MTA1, MTERF3, MTF2, MTG2, MTHFD1L, MTMR14, MUS81, MVP, MXRA8, MYBBP1A, MYBL2, MYCT1, MYEF2, MYH9, MYO15B, MYO18A, MYO19, MYO9B, NAA40, NABP2, NACC1, NADK, NASP, NBL1, NCAPD2, NCAPG2, NCAPH, NCF2, NCKAP5L, NDE1, NDST1, NDUFAF6, NDUFAF7, NEK11, NELFA, NELFB, NELFCD, NETO2, NFATC2IP, NFKB1, NFRKB, NFS1, NFYA, NINJ2, NKAIN1, NLGN2, NOB1, NOL4L, NOL6, NOM1, NOP56, NOS3, NOTCH3, NPLOC4, NPRL3, NPTX2, NR2C1, NR2C2AP, NREP, NRF1, NRROS, NSD2, NSMF, NUDT16, NUMBL, NUP107, NUP210, NUP42, NUP54, NUP62, NUP85, NUSAP1, OAF, OAZ2, ODF2, OIP5, OLFML2B, OPLAH, OPTN, ORAI2, OSBPL10, OSBPL5, OSBPL8, OSGEP, OSGIN2, OTUD6B, P3H1, P4HA2, PACC1, PACS2, PANK4, PARN, PARP2, PBX2, PCGF1, PCNT, PCNX3, PDAP1, PDCD6, PDE6D, PDGFB, PDGFRB, PEAR1, PEBP4, PECAM1, PFAS, PFDN2, PFKL, PFKP, PGK1, PGS1, PHF13, PHF21A, PHF6, PHLDB1, PHLDB2, PHRF1, PHTF1, PHTF2, PIK3C2B, PIK3R3, PIP5K1A, PIR, PISD, PITPNM1, PKM, PKMYT1, PKN3, PKNOX1, PKP3, PKP4, PLAA, PLAAT3, PLCB3, PLCG1, PLEKHF2, PLEKHG1, PLEKHM2, PLK1, PLOD3, PLPP2, PLPPR2, PLS3, PLVAP, PLXDC1, PLXNA1, PLXNB3, PLXND1, PNPLA6, POC1A, PODXL, POGLUT2, POLA1, POLA2, POLD1, POLG, POLR2K, POLR3E, PORCN, POSTN, POTEH, PPP1R18, PPP1R9B, PPP2R5B, PPP6R1, PRC1, PRCC, PRELP, PRICKLE3, PRKACA, PRKAG2, PRMT1, PRPF38B, PRR11, PRR12, PRR14, PRR3, PRR7, PSMA7, PSMC4, PSMD2, PSRC1, PTBP1, PTDSS1, PTK2, PTK7, PTMA, PTPN12, PTPN23, PUF60, PUS7, QKI, QSOX2, RAB11FIP3, RAB12, RAB31, RAB32, RAB3IL1, RAB6B, RABL2B, RACGAP1, RAD51AP1, RAD54L, RAI1, RAI14, RALGDS, RAP2C, RAPGEF1, RAPGEF5, RARA, RASA3, RASSF2, RBM17, RBM3, RBM7, RBP7, RCC2, RCN3, RCSD1, RECQL, REXO2, RFC2, RFC4, RFC5, RFLNB, RFTN1, RFX1, RFX5, RGS19, RGS3, RGS5, RHBDF2, RHEB, RHOJ, RILPL1, RIN3, RIPOR1, RMDN3, RNASE1, RNASE6, RNASEH1, RNASEH2A, RNF130, RNF146, RNF149, RNF19A, RNF31, RNF34, RNF44, RPL26L1, RPRD1B, RRM2, RRS1, RUVBL1, RWDD3, RXRB, S1PR1, SACK1D, SACK1H, SAFB, SAMD1, SAMD4B, SAMHD1, SAP30, SBF1, SBK1, SCAF4, SCAP, SCN1B, SCRIB, SDC3, SELP, SEMA4C, SENP1, SENP5, SEPTIN11, SEPTIN5, SEPTIN7, SEPTIN8, SERPINE2, SERPINH1, SETD1A, SETD5, SFRP2, SFRP4, SH2B3, SH2D3C, SH3BP2, SH3BP5, SH3BP5L, SH3GL1, SH3KBP1, SHANK3, SHCBP1, SHMT1, SIN3B, SIPA1, SIRAL1, SIRPA, SKP2, SLA, SLC10A3, SLC12A7, SLC12A8, SLC15A3, SLC16A3, SLC19A2, SLC20A1, SLC25A22, SLC26A11, SLC26A6, SLC29A1, SLC37A3, SLC39A13, SLC41A2, SLC43A3, SLC45A3, SLC52A2, SLC5A6, SLC6A6, SLC6A8, SLC7A4, SLC7A7, SLCO2A1, SLCO2B1, SLIT3, SMARCA4, SMARCD1, SMC4, SMPD4, SNAP47, SNAPIN, SNRPA1, SNRPF, SNRPG, SOX12, SPAG1, SPAG5, SPARC, SPC25, SPDL1, SPI1, SPINDOC, SPNS2, SPP1, SPRING1, SPSB1, SPTAN1, SQSTM1, SRGAP2, SRGN, SRI, SRPK1, SRPX2, SRRT, SRSF11, SRSF2, SRSF4, SS18L1, SSBP4, SSH1, SSR1, ST3GAL1, ST3GAL2, STAB1, STAU2, STEEP1, STIP1, STK10, STK11IP, STK25, STK35, STK4, STMN1, STRA6, STRAP, STX3, STX6, SULF1, SULF2, SUN1, SUPT7L, SZRD1, TACC3, TAF15, TAF2, TAF4, TAF5L, TAF6, TAFA5, TANC1, TAOK2, TBC1D10B, TBC1D25, TBC1D9B, TBP, TCERG1, TCF19, TCF3, TCFL5, TCOF1, TEDC2, TEK, TENT4A, TFE3, TFRC, TGFB1, TGFBI, TGM2, THBS2, THEM4, THY1, TIAM1, TIE1, TIGD5, TIMELESS, TIMM17A, TIMM44, TIMMDC1, TINCR, TK1, TM4SF1, TM4SF18, TMC6, TMEM130, TMEM132A, TMEM150A, TMEM183A, TMEM184B, TMEM200A, TMEM201, TMEM250, TMEM70, TMPO, TNFRSF1B, TNIP1, TNPO2, TNRC18, TOMM40L, TONSL, TOP2A, TOP3A, TOR1A, TOR3A, TOX2, TP53, TP53INP1, TPI1, TPP1, TPPP, TPST1, TPT1, TPX2, TRAF3, TRAF7, TRAM1, TRAPPC9, TREM2, TRIM14, TRIM47, TRIM65, TRIP13, TROAP, TRPV2, TSC2, TSEN15, TSPAN17, TSPAN5, TTC13, TTC9C, TTL, TTYH3, TUBA1B, TULP3, TXNL1, TYK2, TYROBP, U2AF2, UACA, UBA3, UBAC1, UBAP2L, UBB, UBE2A, UBE2D2, UBE2G2, UBE2I, UBE2J2, UBE2T, UBE2V1, UBFD1, UHRF1, UIMC1, UNC93B1, UPF3B, UQCC1, UQCC4, USF2, USP21, USP36, VARS2, VASH1, VAT1, VAV2, VCAM1, VCAN, VDR, VEZT, VIM, VPS29, VSIG10, VSIG2, VSIG4, VWF, WASF1, WDR5, WDR70, WDR76, WDR90, WHR1, WIPF1, WIZ, WNK2, WNT7B, WRAP73, XDH, XXYLT1, YEATS2, YKT6, YWHAZ, ZBED5, ZBTB12, ZBTB45, ZBTB7A, ZC3H3, ZCCHC7, ZDHHC8, ZFAT, ZFTA, ZG16B, ZHX3, ZNF250, ZNF263, ZNF282, ZNF320, ZNF326, ZNF343, ZNF354A, ZNF367, ZNF467, ZNF48, ZNF512B, ZNF598, ZNF621, ZNF641, ZNF646, ZNF689, ZNF696, ZNF7, ZNF706, ZNF740, ZNF746, ZNF764, ZNF768, ZNF777, ZNF786, ZNF823, ZSWIM4, ZXDC, ZYX
Column: Table_5.xlsx-Sheet1-Supplemental_table_5_Univariate_COX_analysis_on_4877_DEGs_between_two_m5C_modification_patterns
Caption: S4 . Univariate COX analysis identified 1230 prognosis-related genes out of 4877 genes ( **Supplementary Table S5**)  Click here for additional data file

Genes (33): CA2, CCNG1, CLSTN3, COMMD10, CPNE1, FBXO6, FGD1, GRIPAP1, GTF2B, HMOX1, HSF4, KBTBD6, MDH1, MGAT4B, MRPL39, MS4A7, OSBPL10, PIK3R3, PLCG1, PLXNB3, PRR14, PRR7, RGS5, RNASE1, SAP30, SLC5A6, TIAM1, TM4SF18, TPP1, TREM2, TTYH3, TXNL1, VASH1
Column: Table_7.docx-0-Gene
Caption: on the minimum criteria to construct the m5C modification signature ( Figure 6A and **Supplementary Table S7**)  Click here for additional data file

Paper: PMC9114358
